Gene lists read by software from the paper's tables and supplementary files (Rummagene). Names were converted to human gene symbols, whatever the organism studied; row order is not kept.

Genes (9): KLF12 BAZ2A AMPD1 CABIN1 COL22A1 PCSK5 KCNMA1 FAT1 GRIN3A
Column: fphys-09-01684.nxml--Genes
Caption: evidence (Karol et al., 2015). Then, we matched potential SNPs with GO/KEGG annotations (Table **3**)  GO and KEGG annotations of possibly related genes for SONFH in this researchABCB1#APOB#BAZ2AKLF12GRIN3ACOL22A1FAT1CABIN1AMPD1KCNMA1PCSK5

Paper: PMC6287043
